Source: Rummagene, which extracts columns of genes from supplementary tables. Genes are given as human symbols even where the study used another organism, and not in the table's order.

Genes (16): SMAD3, NGF, CREBBP, STAT4, TCF7L2, TGFB1, EGR1, MAPK9, IFNG, CD40, IL1B, TNFSF11, AR, EP300, ESR1, OSM
Column: JEV2-13-e12461-s004.pdf-15-CG

Genes (499): LAMTOR3, RFT1, LRRFIP1, LDAH, PRDM1, RAB9B, BCL2, CDIPT, ERBB2, TMEM109, FOS, CDH5, AKAP8, CDKN2A, MAZ, SESN1, NID1, TWF1, PLAG1, TPM2, POLD2, CIAO2A, GSS, GOLGA5, MAP2K7, B3GALT4, RB1, RBM19, SCD, TGFBR1, EZH2, RHOG, ATG9A, MYD88, HPGD, HSDL2, PNN, TMEM43, HERC6, NOTCH2, PHF6, PISD, CHEK1, ADAMTS15, PLK1, TOP2A, PDCD6IP, DIO3, C9orf72, JUN, IGF1R, DIPK1A, JAG1, MRPL20, KITLG, ATAD3B, SRPRB, TOM1, KLK10, ELAVL1, HACE1, NPR3, HARS1, TOR2A, DTD1, RABL6, SLC25A1, TUSC2, ARID3A, JARID2, ZYX, MRPS24, GFM1, BCL2L2, TXN2, COL4A2, KLF13, SPCS3, CACNA2D1, RAF1, NXN, TPM3, CDC14B, UBE2S, CALCOCO2, CREBL2, SPRY1, CAPRIN1, BMI1, CRTAP, BMP2K, MLLT11, RRP8, CDKN1A, BCL2L11, CCND3, TGFBR2, DAD1, SQSTM1, KRT19, SPTLC1, CEMIP2, CREB1, UGT2B28, SMAD1, PRIM1, PIK3R2, OMA1, IL6R, SYPL1, UTP15, PANX1, CALU, SPARC, VPS45, SLC45A3, RECK, TNFSF9, CA12, RDH10, ANAPC16, HTR1A, SRPRA, TAGLN, GALNT13, HPF1, UGT2B15, POLR2C, NEDD4, PERP, EGFR, RTCA, ALOX5, UGDH, KCNJ16, PIK3R1, FGF7, MTRR, EIF4G2, OGT, ATP6V1F, SOX5, OSGEPL1, CDC14A, PPP2R2A, MAP2, PELI1, MAN1A1, WT1, KIT, DNAJB4, TCF21, TTC9C, IGFBP3, CSDE1, DUS1L, VTI1B, COL1A1, FNDC3A, RARS1, PDGFA, DRD3, CSHL1, SLC25A22, ICAM1, PAFAH1B2, CAPG, PTGS2, AJUBA, CASP7, RAB30, BTG2, COMMD9, DDX19B, ACSS1, GRPEL2, UHRF1, LOXL4, PPP1R7, CYP1A1, GRB2, WNT1, OSBPL9, APLN, TIA1, WNT3A, COL8A1, LOXL2, CDC25A, CASP3, COL4A5, SMOX, PABIR3, ABCF2, CDK6, SLC35B3, ARHGDIA, ACP2, DHX57, HSP90B1, SPRYD4, PMS1, SLC16A10, KPNA3, P3H1, AFF3, ADAMTS2, EPHA2, SH3BP4, SOD3, SLC12A2, LYPLA2, DMTF1, RTN4, VCAN, F2, PPT2, GRB10, IKZF4, MTPN, TPPP3, DOCK5, FOXO3, CSNK1D, PRIMPOL, ASXL2, ECHDC1, CCND1, MARCKS, TYMS, H4C1, SMC1A, GPAM, IGF2BP3, PIGR, GEMIN7, SEC24A, MTAP, SLC25A32, PDGFB, HDHD2, SERPINE2, SPRED1, HYAL3, ADGRG1, HMGA1, HK2, UBE4A, FADS2, LYSET, GYS1, IFNG, SKAP2, DIRAS3, ANLN, GPR160, SOD2, FLT3, MARS2, KRAS, ADAMTS14, RAD51C, SIGMAR1, ARID3B, TARDBP, FGF2, BAK1, OTULINL, FAS, ABHD10, CDKAL1, FNDC3B, MAP2K4, UCP2, TLR4, VEGFA, YIF1B, PDCD4, FASLG, SLC38A1, HMOX1, THBS1, EIF4E, MGAT4A, COL5A1, BSG, FOXO1, ZNF622, MYB, ITGA2, RAB21, COL5A2, NFIA, MLLT1, DEMA1, PEDS1-UBE2V1, SLC7A1, PRDX6, SMO, CASP6, TENM2, MRPS33, VSIR, CBFB, BMF, AARSD1, FUBP1, GAK, IFIT5, GTF2H1, CD44, GTPBP3, TSPAN8, MET, CHMP2A, PPIF, BMPR2, ADSS2, GNL3L, SERPINB5, MAPK3, BMPR1B, RPP38, ADCY9, ST18, VCAM1, PRC1, MYC, NF2, RABGAP1L, VPS39, NAA15, GALNT7, CARD8, NFIB, CHORDC1, SPI1, SLC1A4, PSAT1, TAF9B, IGF2BP2, MAPK7, CADM1, PTPRM, CPAP, CCR5, E2F3, TRMT13, WEE1, TBK1, ATP6V0A1, MED28, NID2, ID1, PHKB, ID3, SLC35A1, ID2, PTEN, IFRD1, NIPAL2, SLC38A5, DUSP23, PRRC2A, HYOU1, BBC3, IGF1, MSH2, CRHBP, LAMC1, SPRY2, EIF3J, CDKN1B, ZNF559, TOMM34, RUNX1, PLEC, SLC25A24, NAPG, RP2, GLCCI1, CLDN12, MCL1, ANAPC1, RHEBL1, MAPK12, CCNE1, BNIP3L, NT5DC1, CFL2, DSP, PCTP, PCDHB10, SCYL1, RBM8A, APAF1, UGT8, PLOD2, TNF, PURA, CBX7, TIMP3, AURKB, ARID4B, IL1RN, COIL, LAMTOR5, RIDA, TPI1, HMGA2, TRMT1, KCNN4, BCL2L1, SNAP23, FANCD2, IPO4, PHLDB2, RNASEL, FAM3C, BCLAF1, ENTPD4, SLC12A1, MAP2K1, ACP1, UGT2B17, UGP2, PXDN, LIFR, CDK5RAP1, MDM2, CCNF, FGFR1, RHOB, LIN28A, CEBPG, RHOT1, ACTR1A, UVRAG, IGF2R, AGO4, FN1, SEPTIN3, LUZP1, UBE2I, SGPL1, IGFBP5, PNP, ATF6, TRIM71, GFPT1, PON2, DICER1, ARL2, MMP1, PRKCA, TPM1, DUSP12, CARHSP1, MTNAP1, KIF23, DDIT4, TAFA1, ERBB3, HIPK3, ESR1, MRM1, CDKN1C, LIPA, NRAS, CRKL, SUZ12, GOLPH3L, IRS1, SLC25A13, ZNF385A, VIM, DNMT3A, ITGB3, WIPF1, MTOR, PRRG4, CEP63, GSTM4, ADAMTS1, BCL7A, PPP2R5C, ABTB1, BDNF, PWWP2A, IGF2BP1, COL1A2, TP53, SOCS5, ACTA2, SLC16A3, COL4A1, PGRMC1, CBLN2, SHOC2
Column: JEV2-13-e12461-s002.xls-Sheet0-Symbol_1

Paper: PMC11211925
